Source: Rummagene, which extracts columns of genes from supplementary tables. Genes are given as human symbols even where the study used another organism, and not in the table's order.

Genes (1841): GYS1 FBXO32 ASPH HOXA10 H1-2 NTNG2 HTRA3 BCL2L15 OR6K3 SEMA3F RAPH1 FLOT2 SLC28A3 CSNK1A1L CCPG1 APBB1IP SDS PLXDC1 CARD10 TBX21 B3GNT7 SLC7A9 PKLR RASD2 ZFR2 SLC22A1 ADGRB2 DLGAP5 PIWIL4 CAND2 RRAD WSCD1 PHACTR3 MTARC1 CXCL1 ARHGEF37 ALPK1 UBE2T DUSP2 TMEM89 SLC16A10 CRISP2 IL1A F12 HSD17B12 TMT1A FKBP9 CDC42BPA AXL CKLF SLC6A8 SYTL4 FBN1 MAL EPHX2 PFN2 APBB1 CHST1 RGL4 NLRP12 NUF2 FTCD FNDC8 AMPD3 LYL1 STK3 IQGAP3 CEBPE ZDHHC19 TOP2A S100A11 SULT1B1 ZNF541 FRAT1 LRCOL1 ACVRL1 NINJ2 COL5A3 AVPI1 CXCR1 NAIP PCTP MLNR TESPA1 DYSF NFIX SIRPA SELE DHRS9 PLOD2 RFLNB GAL3ST2 DCAF12 COL5A1 TECPR2 PLXNC1 KCNJ15 GCK MAP7 RSPO2 TUBG1 NME8 WASF1 DAAM2 ORAI3 GPR160 NR1D2 DUSP8 E2F1 ARHGAP8 CDKL5 SCUBE1 CACNA2D2 APOL4 LPO KIF4A DNMT3B NCF1 MATK UBXN2B GRB10 CIT GGT5 BCAM M1AP STT3A TSPO IMPA2 ABHD12B HSDL2 C3orf22 ARID3A S100A9 GRHL2 KAZN WNT1 GCNT1 TEDC2 NAV3 ANKRD34B LYZ NOTCH2NLA PLA1A P2RY14 SRC BEND7 CCDC73 MICALL2 SLC36A1 FBXO16 ISM1 ADRA2B CSF2RA CYP19A1 ZNF385B ART4 LAMA2 PER3 OR10Z1 LAPTM4B HLA-G SLC27A2 CNTNAP3C ACOX2 ARPC5 KCNE3 ALAS2 TCEA3 TMEM132D IKBIP APMAP DGKG PAGE2B SLC14A1 TCAF2 PHOSPHO1 TAMALIN H3C12 CNTNAP3 SNX10 PCDHGB6 CDCA2 MNDA NUTM2B CCR2 UPK2 GALNT14 CCNB1 CDC34 C21orf58 NLRX1 KIAA0513 ACTB CLGN TTLL10 RAP1GAP TTC24 OR7C1 ZFP92 TNNC1 KNL1 NT5DC2 BTNL8 PRKG1 MRPL51 BSND GINS2 NRTN LTBP3 CENPM LCE5A CARD6 FOXM1 CD163 EGFL8 H2AC14 SLC1A5 BCL6 AFF2 REPS2 ANTXRL HAGH ZSCAN10 LSMEM1 FCGR3B IL1R1 TMIGD3 SORT1 ZDBF2 MAOB CDC45 OPLAH NECAB1 USP11 CBS PLD1 ERFL ANK1 FOXC1 JMY SCN2B CSF3R DACH1 BEST3 C1GALT1C1 ADAMTS10 RSPH14 POU2AF1 RNF144B DLGAP2 ESCO2 LGALS9B CLVS1 REELD1 NR4A2 IFIT1B ARHGEF17 CDCA8 ANO7 GINS1 PIP5K1B ADGRE3 CD177 QNG1 CHRD FAAH2 MGST1 CCL7 SAMD14 LGALS3BP TUBA1A UCHL1 FAM20A TLCD4 PLCH2 SLC4A4 ACVR1C MYCT1 RDH16 ADGRG3 RNF24 MSRB2 VWCE CD302 ZBTB7B RGS6 NCOA4 CALY FCGR2A SMIM1 EDN2 PDLIM7 CENPA SERPINA9 CLEC12A MND1 SIRPB1 CAT PTAFR FUT4 ERLIN1 BCORL1 PRRT1 MMP28 OLAH RNF212 KCNJ14 EXO1 FECH F5 LRRC25 RMI2 KRT23 TLN2 FBN2 KLLN FBXO9 TNFRSF21 TSEN54 HTRA4 PRKCQ LMNB1 ACKR1 TP53I3 CDC6 ADM PLS1 SMIM44 SKA1 SHROOM2 GSR H3C3 SEMA4A OLFM4 FGF9 IL18RAP TGM2 ADGRA3 RD3L DERL3 PRDX2 TLR9 ARHGAP24 ITM2A BHLHE41 ACY1 TSPAN7 DMC1 ZBTB46 NANOS3 TP53I11 PCSK6 LOC102723475 COL4A1 MISP3 SLC7A3 STRADB LPCAT2 SLC8A3 TARM1 VPS37D MBOAT2 PLEKHG6 FES CKAP2L SLC25A37 NOG RPE SAMD15 PIR CLTCL1 SPTA1 GBE1 CENPU GOLGA7B TFF3 FBXO15 CARD11 SDK1 LOC102724560 DTL ALOX15B ASCC2 ZNF540 TNFSF9 COL17A1 CLDN9 N4BP3 S100A3 ELANE KIAA0319 XRCC2 SIRPD NT5DC4 TSPAN2 CCDC126 ERG TPM1 TEX2 NAV2 IDH1 RORA CEACAM6 RNASE3 CENPE MYBPC3 FZD8 ALDH1L2 TFPI MYB SEC14L4 ZNF516 CYTL1 GLDC AKAP5 NDRG2 ATP8B4 SLC6A6 SUCNR1 AMZ1 TRIM10 KBTBD7 FFAR1 DOK1 AGTRAP SLC4A10 BIN1 KLHDC8A HBQ1 SPNS2 FLT3 PPARG MMP23B MPZL1 BSG SLC16A14 CD28 MAK NEU4 PLIN5 FZD9 PHKA1 AP5B1 GDF10 AP3B2 KL EAF2 LYPD3 KBTBD6 PSAT1 SLC46A2 CCDC170 RETN KIF7 HP HTR3B TBXAS1 YWHAH RXFP2 ZNF329 SLC19A1 TP73 RHAG PSTPIP2 B4GALT5 S100A12 LY6G6C RUNDC3A UBTD1 CDK1 CENPF KLHL25 MIMS2 GHRL PVALB TK1 BMP2K EPHX4 GAMT ZCCHC18 TRPM2 MORC4 ADCY6 MIXL1 TNFRSF10C GLT1D1 DNAJC6 DPEP1 CACHD1 HDGF CDCA5 FAM47E NMNAT1 ACER1 GRIN1 HYAL3 HK3 CEACAM8 MGAM ERI2 GYPC NES NEK10 UTS2B TTLL7 OR9A4 RIMS2 RXRA CDK14 PLEKHG4 BDNF ANKRD35 LAT CD8B2 GTF2IRD1 SLC44A1 GPR141 PDE9A COL6A2 KREMEN1 TRIM58 GLIPR2 LTA4H SLC22A15 DEFA3 PGD CEP19 AXIN2 GATA3 CCL4 ZMAT4 ABTB1 GYPA IRF2 SEPTIN5 CAPN13 ZNF595 OBSCN ACP3 AEBP1 NTN4 CLEC4E OXT INSC MFSD2B TMEM144 ABCA13 KLC3 ID3 SPP1 PGLYRP1 SDC1 HCK TPX2 AQP8 XCL1 ARHGEF4 CA4 MT3 FAM3B RAB10 KIFC1 CAMP MAFA CNGA4 CCNB2 PRR11 ARAP3 DHCR24 C14orf132 CYYR1 TRPM6 OR6N2 SCRG1 FCHO2 ZNF215 ANKS6 SLC26A8 ANXA1 TMEM92 NOX1 H2BC7 RASGRF2 APOBR SPEG FBLN2 DYNLL1 IL6 ZNF571 TJP3 NKAPL BCL9L OSBP2 C1RL MS4A4A UGCG LTBP1 DYRK3 ENTPD2 RP1L1 MEFV NABP1 CCDC150 TSPAN12 ZNF366 CHDH BOK CNGB1 SLC29A2 OR2W3 VSIG4 HMGB2 NCAPG FAH ZNRF1 HJURP CDS1 CORIN MLLT3 DEFA1 VCAN CARNS1 ATP10A UBE2D1 CYP4F12 TMC5 ACOXL GINS3 CYP4F2 TCF7 MCU TGFA TMIE MELK H2BC18 VEPH1 CMTM4 NUAK1 G6PD TMEM204 ACSL1 CACNA1D ALOX5 OPRL1 LRG1 MPP1 PFKFB2 NPRL3 SIGLEC1 CA12 P4HA2 SDK2 KLRB1 GRAPL FAT4 LRRN1 KIF18B EDAR C1orf146 AK5 NEIL3 RNASE2 CTSD GUCY2C BACH2 RAB31 FBXO7 CIB2 KCNK13 POU3F1 ICA1 NFE2 TMEM252 BIRC5 TMC3 FXYD7 USP2 CADM1 PRRG4 HBD GAPT ENTPD1 ANKK1 ASTL ADAMTS3 STOX2 TMEM154 BCL11B CTSG KIF1A TBC1D8B MPP2 PCSK4 PIP4P2 SVIL GOLGA8K BRCA1 DLG5 SPTBN4 MROH6 ZNF662 TDRD12 PROK2 SMAD7 CCNA2 ZAP70 TESMIN NXF3 ARHGEF12 DRC5 LTA MAPK14 LOXL3 ACSS3 NADK ARL4C LAYN COL7A1 NLGN2 ANOS1 TPBGL GJA4 KIF20A MSRB1 PLB1 CAV1 SLC5A5 RAB3D CYP4F3 MB21D2 DNAJC13 HSPA1B CLSPN DNAH2 PRUNE2 BEX1 KLF14 PROS1 CRISP3 CD7 FABP4 ANKRD18A LRRN3 DBH IGF1 CD8B TNFRSF25 PPP2R2B DHRS3 COL13A1 SCN5A ANK3 LSR H1-3 PINK1 CCDC141 CA11 OCM XK SOX8 GTSE1 ANLN DCC ZNF20 SPTB FAR2 CDH1 ADAMTSL2 GBA1 AMIGO1 ECT2 RSPH1 S1PR5 SPDEF WNT10B SERINC2 TXNDC2 DMTN NOS1AP CFAP43 RLN3 TMEM45A TLR8 OLFML2A DAPK2 TMT1B MCF2L DBNDD2 AMOTL1 IL13 PLCH1 NTN5 GID4 ITGA7 H2BC5 INAVA SELP RASGRP4 MYO18B GPRC5B RASIP1 SYNGR3 ANXA9 DIAPH3 UGT3A2 OXCT2 IL18 SERPINB2 OOSP3 VTN IL21R CEP55 SLC16A3 VSTM1 CLEC4D TMEM52B ARHGAP29 MYBPHL PRRT4 RBM47 FAXDC2 RPL3L JCAD KCNH7 SLC71A2 TCN1 LOC400499 MMP11 BLVRB HTRA1 PYCR1 ARL11 TLR1 PKHD1L1 IGSF11 ASIP TACSTD2 AURKB CR1L BHLHA15 UBXN6 FRMD3 TKTL1 SNPH DTX3 SIRPB2 LGI4 TICRR ARHGAP39 CSGALNACT1 IGLON5 PKMYT1 DPY19L3 KRT7 IQGAP1 SNX3 SLC3A1 HIP1 SLC25A39 ABCB5 IGSF23 ABHD5 CLDN18 LILRA5 BAMBI PTGFR SLC4A3 LDB2 LOXHD1 QPCT ALOX5AP GRIP2 SERPINB1 MAPK10 SAC3D1 CCDC158 SLC24A4 SNX9 KCTD21 MINDY1 HSPA6 NCF4 TRABD2A LPL AVPR1A SFRP2 ITGAD PTH2R CXCL6 BAG1 GAL3ST4 SLC32A1 SEMA4C MSRA HGF SHISA7 SLC26A6 FZD5 CDK18 DOC2B B4GALNT3 LTBP4 LRFN1 PRDM5 ITGAM CHST10 H4C4 ITGA9 DEPP1 FAM149A SYN2 PLD4 LEPROTL1 TDRD9 LXN PHLDB3 LTK GATA1 ADORA3 LVRN UBB NKPD1 ASF1B HS3ST1 FN1 CPA5 HHATL METTL27 GYG1 BBOF1 TRAF4 CFLAR IL17D CRACR2B PLEKHG5 H2AC13 RALBP1 BEST1 TALDO1 USP36 FOXO4 SEZ6L LRP3 KEL SEC14L2 LRP10 ASB15 HMBS CPXM2 TIPE2 APOA1 SLC29A4 SHROOM4 ELOVL4 NRN1 JCHAIN PIMREG RTN3 HBG1 ZNF667 HEMGN SCARF2 C2CD4D CTSF ARHGEF35 GLRX PROM1 WNK3 STMN3 SYT3 MAB21L3 GCA PI3 KDF1 HEPACAM2 DSEL HIP1R MBOAT7 ARK2C FPR1 USP18 KRT2 ASS1 GNG10 SPATC1 NSMF MICAL2 ARHGAP42 MMP27 KCNG2 SLC12A1 MACIR RAB44 STOX1 BCAS4 CYP27A1 ITGA2B AGPAT2 CLU CDKN2B HABP4 MTFP1 RYR2 C8orf88 LILRB3 CCDC68 RELN SRGAP1 IL40 SMIM10L2A NDUFB3 TFDP1 TAFA2 WHRN C1orf226 ROPN1L ZNF442 YES1 GYPE CCNJL MAN1A1 ANG E2F8 DSCC1 FPR2 PCNA TERT MSRB3 SLC31A2 RHCE S1PR2 CDC25A ORM1 ZNF14 GPSM2 CLDN2 PNPLA1 NCAPG2 GZMM PCMT1 SNRPN INHBB TKT TRIP13 TPST1 MED12L NDST1 HECW2 VSIG10 ERFE TAL1 GABARAPL2 CEBPA LAMP3 MMP15 MRC1 CLCN1 CMTM2 AMPD1 CDKN3 PCBP3 FGR FIGN ASPNAT FAM169A CHPT1 CENPI GMPR RNF217 NDUFAF1 NXNL2 NLRC4 NCF2 DEPDC1 UNC5A CD8A OTOGL CEACAM3 ALDH2 TNFAIP6 ITGB3 H2BC12 TRPV5 KIF19 BASP1 CHI3L1 MMP25 ZNF331 ARG1 E2F7 HES4 KCNH8 GLDN CDT1 C1orf116 NQO2 TMEM150B INKA2 CTNNAL1 RUNX3 DGAT2 SIGLEC9 GNLY DPM2 OLIG2 CPLX1 APOBEC3B FKBP5 BPGM TINAGL1 CCDC163 ASPM ADAMTSL4 SPOCK2 NFAM1 CUX2 CACNA1I P2RY10 PMP22 PLEKHF1 CRIP2 PLSCR4 DEPDC1B AURKA MYO7B SQOR BCL2L1 TRIB1 SOFU1 STAB2 ENAM PTPRF TESC TLR6 PRAM1 KLHL3 CORO2A HAPLN3 RGPD2 LEF1 LTF PCYT1B MUC13 SRL RGPD6 FKBP1B CATSPERD DIP2C PKP2 ARSJ H1-0 RALGAPA2 DCLK2 REXO5 HPN ZFP2 SAPCD2 TMCC2 DDIAS HTR1F CMTM1 IGLL5 TCEAL2 ETNK2 PAQR9 SLC22A14 FCAR CAMKK2 TGFBR3 ALCAM FA2H SH2D4A KRTAP5-1 CDCA3 PCSK9 GLI3 GK STEAP4 SLC38A5 GGH MEGF9 CA6 MS4A14 FKBP8 SLC22A4 NR2E1 ESPL1 ZNF608 E2F2 GCNT4 CRACDL LYPD4 PADI2 GPER1 IRAK3 SKA3 CSF2RB NCAPH TXN MTX1 OSTF1 SHCBP1 ULBP2 OTX1 PGM2 B3GNT8 NMNAT2 TMIGD2 DZIP1L YBX3 DNALI1 CPE DSC2 JUP HBM MAP3K15 DOCK3 PCLAF KCNJ10 SLC25A40 RORC IHO1 PDCD1 AQP1 SYTL2 SNX32 CAMK4 VNN2 EGLN1 HYKK NEK2 NOTCH3 PLA2G4A PBX4 AGRN TTC7B CLC OR52K1 LAMC1 MMRN1 AQP9 ACTN1 KRT72 CETP FEZ1 PID1 LMO7 HSPA12B PPEF1 SLC2A5 SSC4D TREM2 ARC RACGAP1 SOX5 LAMP2 ZNF483 CXCR2 ERBB3 MYBL2 SHANK1 LZTS3 PPP1R3G GPRASP1 FAM9C SLC26A7 F2RL3 NUDT11 HOXA9 AGAP1 SERPINB10 NRARP CDHR2 CA1 PPFIA4 FUT7 GFUS CIART PKD1L3 RILP SLC51A CRB3 HYCC2 ELOVL3 PBK GYPB HBA2 C4BPB KRT1 CPPED1 SLC4A1 NFASC PRKAG3 STAT4 CCL2 CEACAM4 CFAP54 GFI1 LGALSL KIF14 EPHA4 ATP6V1D MORN3 TNS1 IGSF22 EBF4 LIN28A OTUD7A LURAP1L AMPH ASIC1 SGIP1 WNT5B PLK2 SLC40A1 ATOSB PLXNA4 PRKCH COXFA4L3 HSPA4L SLC5A9 NSUN7 SMO EEIG1 KIAA0825 ZWINT BCAT1 CPNE2 PLEK2 VASP COL23A1 CLEC5A LYVE1 ANO10 EGR1 WNT7A IFITM2 FCER2 PIERCE2 GASK1B TPM2 RTP5 RGS19 PTGR1 CBLIF SMIM24 TNFRSF17 RIPOR3 CD6 C10orf105 PFKFB4 LRRC36 IL1R2 INSL4 LBP CDC50B NEDD4 DKK3 CITED4 FRAT2 KCNJ2 PHF24 CMAS UNC13C LHFPL5 SLC1A3 IL17RA RPH3A IL33R FAM186B ZBTB34 ADAMTS7 DEFA4 STX3 PRSS22 TXNDC5 STBD1 CHRFAM7A SH3BP5L ABCB1 IPMK CAMK2N1 TIMP3 CD248 CCND1 NR3C2 SERPINA11 TLE2 SELPLG KLHL2 IGFBP4 TM6SF1 HAS1 AZU1 BSPRY ZNF683 CCL4L2 FHDC1 PPP1R16B ZSWIM5 NCS1 H2BC4 DNAAF11 KIF24 MATN2 PAQR5 EMB AHSP CDHR3 CHRNA7 RAB32 AOX1 CAP1 ALDH3B1 PHLDB2 MS4A6A SCD OSBPL1A H2AC16 EPB42 CREB5 ATP2C2 XKR5 MCM10 HBA1 C6orf163 NECTIN4 RGPD1 FUT3 DRC11L EEF1A2 RFX2 WLS SLPI RAD51 CENPW ARVCF ZC3H12D ZNF286A BUB1B POLQ ATP23 PRR16 FHIT LILRA2 CACNA1E BMX SLCO4C1 ALPL GFOD2 LMTK3 BPI TRIM9 NHSL2 RNF152 ROBO3 FGD4 BIK OR6N1 PLK1 S1PR1 RBFOX3 TSHZ3 KCNE1 DMRTC2 PECR CLDN10 CCDC125 PDE6H TLR5 FLT4 ABLIM2 CYSTM1 NR6A1 CRY1 SNCA H2BC13 LCN2 TMOD1 RASSF2 MMP9 KLHDC8B OLR1 TWIST2 ST6GALNAC3 ANO9 MANSC1 CKAP4 SLC12A3 OSCAR CCL28 GREP1 REEP1 GSN KCNH2 LILRA4 KCNN3 EPHA2 TSPYL2 UNC13B CCL8 ZNF438 DNAH10 WFDC1 SGMS2 CA3 SIPA1L2 DLEU7 CRLF2 RHOH XCL2 S100P STEAP3 GDF15 KIF11 BST1 CEACAM1 SLITRK4 GEM CYP1B1 DLL1 NPL TAS2R40 CRISPLD2 PRDX5 DSCAML1 TMEM38A NSG1 SOWAHD MOSPD2 PBX1 LILRA6 SMIM10 RNF182 BNC2 ST6GALNAC2 PLBD1 CD163L1 GLRX5 PPP1R3D SELENBP1 RGL3 ZNF682 SPINK8 SORCS2 PRTN3 CCR7 ZNF213 SOX6 HBB LAT2 MSC ADAMTS2 ITGA8 NECAB2 MN1 FCGR1A MPO KIF15 RAB27A P2RY13 IL4I1 CDC25C ANXA3 SLC37A3 ZNF10 ZNF256 PYGL H2BK1 PLXNB3 MARCHF10 OAZ2 TMEM236 HRH2 SPAG6 ASB12 CDC42EP3 SKAP2 MAOA SCN9A CD3E EBF3 SV2C ZNF467 SLC6A19 MRPL23 POC1A HS3ST5 OMG SAXO5 APAF1 MMP8 GPR4 CASP5 DENND2C RALB TSPAN5 RAB36 HLX C11orf42 VMP1 CLEC1B GZMK SMIM22 AJAP1 FOXA1 CNDP1 ARSI ANKRD2 ARHGAP11A CDCA7L HSPB9 CTSE PRRG1 ABLIM3 MZB1 CD5 CFAP97D2 ZNF853 KCNK5 PSD2 B4GALNT4 DOCK4 ATP9A LGALS12 CHST15 COL9A3 RAB13 CR1 ITLN1 MME TREML2 RBMS3 KCTD19 SPC25 OVGP1 NRCAM PLIN4 KIF23 FOLR3 DHFR KLF1 CA8 SFRP5 TLR10 ANKRD31 RAB19 PTK7 NRP2 GABRR2 GBP6 P2RX1 TMEM71 FSTL3 PASK METTL9 CYP27B1 HSPA1A CAV2 DYNLT5 DPYSL4 EHHADH HAL A3GALT2 LRRC32 CDA KLF5 APBA2 POU6F1 KIF2C CHRNA2 SHE ALDH1A3 ROGDI WDFY3 USP32 RRM2 HK1 ILDR2 RRAGD LRRC4 PDZK1IP1 PCOLCE2 PZP SH3PXD2B DNASE1L3 SLC22A17 PEAR1 EPDR1 TSHR GPR17 C14orf119 IL18R1 F2RL1 SORBS3 CDC20 SFXN5 DNTTIP1 FBXL13 CD24 ADIPOR1 TLR4 BEX2 ERICH3 KLHL32 FAM151B HMMR ECHDC3 CCR6 MS4A3 NECTIN3 PGM5 NATD1 NR4A3 GPR27 DAB1 CYBB CMBL SPTLC3 ATG16L2 ATP1B1 RAB42 R3HDM4 LMTK1 GPA33 TRIQK RAD51AP1 TMTC1 TSPAN16 BIRC7 GPRC5D TMSB15A STOM CFAP58 TRHDE CHIT1 HPD UBE2C NELL2 SGSM1 COL24A1 ESPN INHBA CACNA1H SELENOM MCEMP1 GPR174 NPAS2 SLC16A11 HORMAD1 PRKAR1A MGAM2 TRMT9B SLC6A9 VIPR2 GALNT9 CNN3 KIR2DL1 LYPD8 XIRP2 NPAS1 CPNE3 HASPIN PARPBP UHRF1 LRRK2 FAM241B RAB3IL1 PHC2 ALDH1A2 INSRR FGF13 BUB1 NCEH1 CDH6 TTK AUNIP GUCY2D MKI67 ANKRD22 CREG1 PDZD4 FBXO43 TIMP4 PRSS23 CIBAR2 IGSF6 RNF10 MUC19 PPL IGF2BP2 FABP6 VNN1 PANX2 MERTK MYL4 DOK3 KANK2 EMID1 NIBAN1 ACE PATJ EGFL7 TROAP RNF125 TSPO2 S100A8 PODN NR1D1 CLEC9A IRAG1 TRIM71 LIN7A ACOX1 SLC22A16 COL6A1 SPC24 NCALD PADI4 TMEM119 TUBB2A FLOT1 SDHAF3 CYBRD1 SRPK1 SHOC1 NSG2 COPB2 CA2 SGO2 EXPH5 TST SAP30 CD247 ALDH4A1 VAT1 PIK3IP1 GRK7 TEAD3 ALOXE3 RTN2
Column: Table_1.xls-Table_S1-Table_S1_Differentially_expressed_genes_between_mild_moderate_and_severe_critical_COVID-19_in_PBMC_cells
Caption: Click here for additional data file

Genes (1837): SRL SERPINB1 COL24A1 WNK3 INSC ACE DMTN CD163L1 DGKG ARID3A ZSWIM5 RPH3A AGAP1 CMTM1 NMNAT2 LOC102723475 JCAD SOX5 TRIP13 STK3 ACP3 SLC12A1 CD8A USP18 SLC16A10 HYKK SDK1 APBA2 BMP2K PDE9A TNFRSF25 TMEM150B BBOF1 FOLR3 NOTCH2NLA RP1L1 DHFR AMPH NFE2 CCDC163 KBTBD7 NUDT11 FAM186B B3GNT7 COPB2 PKD1L3 F2RL3 CDC25A SPTLC3 SLC3A1 SIRPB2 CLDN9 CARNS1 PGM2 DUSP8 LILRA4 H3C3 MNDA PHF24 LTA4H SMIM1 RUNDC3A ADORA3 AXL NCF4 GPR160 RILP ALAS2 CCR7 NR1D1 ZNF385B ZNF10 FAR2 LAT NRCAM CAND2 TMEM38A FGF9 MED12L PZP SAC3D1 IL40 MUC19 ACER1 ZCCHC18 SEMA4A ARPC5 STOX1 CEACAM1 FAM9C PHKA1 MCEMP1 BCORL1 ADGRA3 RFX2 PDE6H CTNNAL1 CFLAR SOWAHD CRACDL PLK2 MAK LRRN1 KLHDC8B SYTL2 DNALI1 GRAPL GTF2IRD1 PRTN3 DEPP1 EPDR1 FES NSUN7 KCNK13 FHDC1 GPA33 DUSP2 RD3L PHACTR3 GPR174 NEK10 TMC5 OR9A4 CR1L HSPA6 SGMS2 CDC34 TNFRSF21 SLC7A3 NECAB2 TNFAIP6 SCN9A DNASE1L3 TSPAN7 MOSPD2 BEX1 FLT3 SPDEF NCEH1 S1PR5 GPR141 ROPN1L CHRFAM7A IL21R ANKRD2 NDST1 CENPU LURAP1L TFPI ZNF467 SLC6A9 CDK18 KCNK5 GUCY2D NOG CTSE KRT72 AFF2 KCNH2 PLK1 CYP1B1 LDB2 LTK CAMK4 HK1 SPATC1 E2F7 NEIL3 S100A9 TACSTD2 NR4A3 PCTP VSTM1 S100A3 ARL11 SLC8A3 SLC1A5 ERICH3 HBM SLITRK4 GAL3ST4 VAT1 ASIP RNASE3 PAQR5 CORIN ALDH3B1 NRTN CA8 ANK1 SHCBP1 CDKN3 UPK2 ARHGAP29 TRIQK TRIM9 ZNF213 TESC RALB P2RY14 NECAB1 POU3F1 BLVRB SORT1 PHC2 MGST1 MAPK14 CCDC150 PBK HTR3B RAB3IL1 LGALSL GK FRAT2 DCLK2 CLGN ERBB3 AVPI1 CEP55 OXT AUNIP E2F1 PCSK4 CKLF BPI RASIP1 HPD UGCG MBOAT2 IKBIP MLNR CLCN1 WFDC1 METTL27 OSTF1 BMX SPP1 COL4A1 SPNS2 ZNF256 SRC RALGAPA2 CEACAM3 NR1D2 GLRX5 TDRD9 PRRG4 APOBEC3B MATN2 ZNF595 RHOH ACOX2 NBL1 SLC4A3 ICA1 CEACAM4 BOK FTCD NUTM2B SEMA4C PPARG MROH6 MATK GATA3 GJA4 CSGALNACT1 OBSCN UBE2D1 KBTBD6 IGFBP4 FABP6 PPP1R3D ZNF286A NECTIN4 SAXO5 EXPH5 BEX2 GYPE TUBA1A TMEM236 HSD17B12 CPNE3 GRIP2 ACVR1C ARC PCSK9 TMEM92 POC1A LTF ESPN IL1R1 ARAP3 YBX3 TMEM45A SHROOM4 PHLDB2 CYBB LRCOL1 CARD10 CD3E TMSB15A KLC3 SLC14A1 HSPA1A PSAT1 NANOS3 CNGB1 FOXM1 OLFML2A SLC26A7 ADCY6 NR2E1 ZNF516 SHROOM2 BUB1B ART4 CASP5 ABHD5 PLA2G4A GFUS GNLY STEAP4 TESPA1 CDCA3 C10orf105 WNT7A NCF2 PLS1 TMEM52B IGF1 ADGRB2 ZNF483 SLC46A2 MAL KAZN TLE2 BUB1 TIMP3 ATP9A COL6A1 ADAMTS3 FCER2 KIF7 PDCD1 CCNB2 UBE2C OOSP3 TRAF4 CDC25C UTS2B LILRA5 ADAMTS2 PTAFR CA6 ITGA2B TLR5 FLT4 KIR2DL1 HMBS ERG VEPH1 SEC14L4 SLC6A19 CKAP4 LY6G6C SOX8 TARM1 CNTNAP3 FBN2 CCR6 LRRC36 GPRC5B INKA2 SIRPA SNRPN FRMD3 EMID1 COL6A2 ATP8B4 SH3BP5L SLC22A15 CYP27B1 LRRC25 ITGAM SELP APOA1 PYGL TMEM144 ZNF438 HSPA1B PLOD2 ANKRD18A SMIM10L2A H1-2 PLXDC1 ZNF329 XRCC2 CAV2 ASIC1 MYBL2 BCAT1 MAOA EPHA4 TRMT9B KIAA0319 BIK PPP1R16B OMG POU2AF1 NLRX1 ATP6V1D PCMT1 ADGRE3 UNC13B TKT SMIM22 PRKAG3 ISM1 KDF1 KCNH8 SLC6A8 GDF15 EPHX4 CCL2 PLEKHF1 BHLHE41 CLTCL1 SEZ6L PRDX2 USP32 RYR2 FBXL13 EHHADH SH3PXD2B TPM2 FCGR2A KLF1 CRLF2 GLDC HJURP DPM2 C2CD4D AMPD3 DIP2C FZD5 BSPRY F12 TREML2 JUP SV2C OR52K1 INSL4 RGS19 LMTK3 TLCD4 OTX1 SLC25A40 TMIGD3 FFAR1 COL23A1 VMP1 SIRPB1 ORM1 SMIM10 KLLN UBXN6 NPRL3 MCM10 CDC42EP3 NLGN2 ARL4C RIPOR3 SLC7A9 GHRL DHCR24 RXFP2 PLXNC1 MLLT3 KRT23 TGFBR3 ELOVL4 YWHAH SLC29A2 PPFIA4 SULT1B1 CDA PLD4 CPLX1 TMTC1 TNFRSF17 FBXO7 SEMA3F RORC TMEM154 DEFA4 NCAPH ESPL1 SPINK8 HOXA10 B4GALT5 ZNF667 RBM47 TPST1 PKMYT1 IL33R RAPH1 PECR RETN ANKK1 MYL4 KCTD19 RGL3 CLEC4D GPER1 TLR9 ATP1B1 NLRP12 CHI3L1 ABLIM3 CR1 NOX1 SELENBP1 YES1 OPLAH ZWINT MUC13 VTN PLCH2 MAB21L3 CLEC9A OTUD7A MICAL2 UGT3A2 LRRN3 EBF4 GFI1 FGR ZAP70 MS4A14 LAMC1 BST1 TICRR FAXDC2 TMCC2 H2BC5 APAF1 HMGB2 SPEG LEF1 FOXO4 PCYT1B MT3 KLHDC8A RFLNB TMIE ENTPD2 CDC45 CENPI IGSF11 BTNL8 ARHGAP42 ANKS6 SKAP2 BAMBI NR4A2 CD302 FUT3 ZDBF2 NDUFAF1 FIGN RAD51AP1 CORO2A CCNB1 RGPD6 FECH SQOR BCL6 PTK7 ERLIN1 SNX10 LPO CRISP3 NXF3 AURKB HP PFN2 DAAM2 DLEU7 PVALB DLG5 KANK2 FAAH2 MELK LGALS9B SEC14L2 PARPBP VSIG10 TEAD3 ITGAD TGFA ZBTB34 CCL28 TCEAL2 TTC24 P2RY10 NDUFB3 CAMKK2 SLCO4C1 HHATL SDC1 CLVS1 SLC2A5 H3C12 CNGA4 TSPAN12 SLC36A1 PHLDB3 DOK1 CLEC12A CTSG CREB5 DTL REXO5 LBP WASF1 RGPD1 S100A11 MN1 DOCK3 IHO1 FHIT DEFA3 PLIN4 KRTAP5-1 ZSCAN10 CFAP58 SPTB TRPM2 GYPA PKHD1L1 GBE1 NFAM1 GTSE1 CFAP54 AKAP5 ACOX1 C11orf42 NQO2 NAV3 GRIN1 NMNAT1 DPYSL4 SLC22A16 TREM2 CRY1 NRARP ANOS1 TINAGL1 PRRT1 DNAJC13 RSPO2 IFIT1B PPP1R3G C8orf88 ASS1 CCND1 DKK3 BDNF MICALL2 AGPAT2 CFAP43 RALBP1 PRKG1 S100A8 LYVE1 LMTK1 IL1A EXO1 OR10Z1 RBMS3 DEPDC1 COL7A1 ASTL KRT2 ZNF662 LTBP1 RORA GLT1D1 NSMF LILRA6 RASD2 KLF14 NATD1 PTGR1 AMOTL1 HABP4 PRDM5 MTX1 SAMD14 RGS6 BACH2 LAYN CYP4F2 MRC1 N4BP3 HS3ST1 PIP5K1B CD28 CREG1 TFF3 CA4 KL SPAG6 CHST15 TTC7B CYP27A1 LMO7 NFIX B4GALNT4 EAF2 BCL11B CD5 LVRN PPEF1 OR6N1 ALOX5AP AXIN2 SHANK1 CARD6 TUBB2A SPC24 CADM1 UNC13C IL17RA KIF15 SGSM1 PRKCQ MEGF9 NABP1 CCPG1 NEK2 KCNN3 OAZ2 ATP2C2 CYP19A1 LCE5A MPO FSTL3 MGAM2 FLOT2 TK1 QNG1 QPCT LPCAT2 SLC37A3 OXCT2 MPP1 MYBPC3 RMI2 CAV1 CPNE2 TAS2R40 CIT SERPINA9 BIN1 CXCL1 NPAS1 KCNJ10 RAP1GAP COL9A3 CCDC126 CENPM KIFC1 TMEM89 SMO NCAPG2 ZC3H12D DNAAF11 TNFSF9 PAGE2B GGH TSEN54 TRPV5 ARHGAP39 TCN1 ANXA9 GLI3 SFRP2 IL4I1 H2AC14 HBQ1 NSG1 DNAH10 PRRT4 FAM3B SERPINA11 ZNF20 ZBTB7B CETP CLSPN MISP3 PGM5 TOP2A NT5DC2 NAV2 FA2H PI3 PLEKHG4 SYNGR3 TCEA3 MSRB2 CSF3R C1orf116 TXNDC2 DNMT3B KCNJ15 FCGR3B KIF19 MAPK10 PIERCE2 CSF2RB SKA3 ILDR2 CAMK2N1 LRFN1 CDC6 ARHGEF35 RGL4 SLC44A1 ITM2A ARSI CHRD ALOX15B SCN5A ASCC2 AJAP1 MCF2L TIPE2 IL6 ABLIM2 OR2W3 FRAT1 DNTTIP1 MPZL1 RAB36 TMEM119 FGD4 OSCAR UBB PLEKHG5 ST6GALNAC2 APOBR ALDH1L2 IQGAP1 RAB3D CPA5 SCD TMIGD2 NME8 TLN2 XCL2 STAB2 TSPYL2 HEMGN LHFPL5 GASK1B CNTNAP3C CCDC73 CLEC5A PER3 ERI2 HAL GGT5 LRRC32 TMT1A ALPL MMP8 IRF2 PPL H2AC19 TFDP1 KLHL2 AZU1 CCDC125 TKTL1 DYNLT5 FCGR1A BCL2L1 HEPACAM2 FKBP8 TP73 LILRB3 TRHDE LRP10 B3GNT8 PLEKHG6 CD248 GZMK TROAP RAB31 ZNF853 F2RL1 LXN AGRN NKPD1 GYG1 ERFL ACY1 FLOT1 MAP7 WNT5B FAM20A SMIM24 PADI2 TMEM71 RUNX3 LRRC4 ANK3 OCM NEDD4 KLHL32 IRAG1 POU6F1 RNF152 FZD9 HBA2 PRDX5 FBXO43 IL18 ARSJ MMP23B KIF14 TSHZ3 CDCA8 FAM151B C4BPB IMPA2 MYO18B HASPIN IL1R2 ATOSB CMTM4 TBC1D8B GRK7 C3orf22 NTNG2 SHISA7 TEDC2 PPIAL4C SFXN5 ZNRF1 RNF125 CAP1 FCHO2 MACIR FZD8 ANG UNC5A MSRA BSND GOLGA8K PRAM1 CEACAM8 G6PD GBP6 SFRP5 NKAPL AP3B2 BASP1 IGF2BP2 CDC50B F5 KRT7 SERPINB10 HYAL3 FBXO16 TPX2 HBG1 MME ELOVL3 H4C4 CYTL1 MAP3K15 STMN3 LYPD3 VWCE CLDN18 PSTPIP2 CCNA2 KCTD21 CLEC1B AQP9 IGSF23 LGI4 DYRK3 SYN2 BPGM TNFRSF10C CCDC170 PODN GPR27 SPOCK2 HAPLN3 CFAP97D2 INHBA ALOX5 CHST10 KNL1 APMAP PAQR9 ITGB3 ANKRD31 CDKN2B EPHX2 RACGAP1 UBTD1 RBFOX3 SLC26A6 CDC20 BCAS4 PLXNB3 TBXAS1 NADK KIF18B GLDN PID1 CCDC158 ECT2 CLU SNX9 S1PR2 FPR1 NT5DC4 MMRN1 SLC5A5 CDKL5 ASB12 RHAG HDGF P2RX1 DGAT2 TWIST2 PRUNE2 GABARAPL2 IL17D FGF13 CEACAM6 RRM2 ANO7 ARHGAP11A HTRA4 MPP2 LOXHD1 CRB3 VCAN LAMP2 DSCAML1 SLC51A H2AC18 APBB1 RASGRF2 ZNF442 DPEP1 HORMAD1 CIART SLC27A2 GEM SDHAF3 CPPED1 BSG SRGAP1 TDRD12 ALDH1A2 HSDL2 MAOB KCNE1 GMPR DAB1 RAB13 HSPA4L SLC16A11 PGLYRP1 BCL9L OPRL1 AP5B1 DBH MMP9 DTX3 RNF10 FBXO15 TTLL10 TM6SF1 ANXA1 CCL8 TUBG1 ANKRD22 LYPD4 RNF212 CIBAR2 JCHAIN NTN4 DMRTC2 TLR6 SLC4A4 MMP11 RNF24 ARHGEF37 DDIAS CRIP2 JMY ANO10 PLEK2 FAM241B NSG2 ADGRG3 BNC2 STT3A DLGAP5 CLC UBE2T CCNJL ABCB5 DNAJC6 CHRNA7 TIMP4 AOX1 ENTPD1 SAP30 CCR2 RIMS2 OLR1 PFKFB4 ARHGEF4 MTFP1 ABCB1 ACOXL SELE ITLN1 CYP4F3 TST PRKAR1A RPL3L HBD SHE UBXN2B ASPH CRISP2 GOLGA7B PCLAF FPR2 HRH2 MEFV BIRC5 TRIM10 KIF23 ERFE PPP2R2B SAPCD2 CENPF CD7 DOC2B PRR11 NRP2 SMAD7 SLC22A14 LYZ SLC26A8 CMAS SLC29A4 ESCO2 SLC28A3 EPB42 CA12 ZMAT4 LTA MS4A6A CACNA2D2 GINS2 RRAD DOCK4 EGR1 TERT ALPK1 PIWIL4 CACNA1H BAG1 PCNA WSCD1 KLHL3 NFASC HECW2 LRG1 ZNF682 KREMEN1 MANSC1 WDFY3 NDRG2 VIPR2 STOX2 EDN2 RSPH14 EGLN1 RAB44 ACTB MAN1A1 PIR PROK2 NCOA4 CD177 S100P CYYR1 IL13 HIP1R ABCA13 PROS1 VSIG4 SPC25 BHLHA15 ANKRD35 PBX4 CLEC4E PRRG1 VASP ORAI3 ROGDI SLC25A37 LGALS12 TLR1 LGALS3BP SNPH ZNF366 SCRG1 ACVRL1 ABTB1 PROM1 E2F8 GPR17 SEPTIN5 GREP1 TXN MSC M1AP CACHD1 RELN HAS1 USP36 CHIT1 ARHGEF12 TECPR2 INSRR ACKR1 PLBD1 FUT4 ANKRD34B GUCY2C ACSS3 C14orf119 DNAH2 SPTBN4 CXCR1 SGIP1 FKBP5 RAB32 GBA1 HTRA3 USP11 CDT1 AK5 PANX2 ASPNAT AGTRAP MIMS2 MIXL1 PRSS22 COXFA4L3 NEU4 MORC4 CPE NIBAN1 PKLR ST6GALNAC3 WNT1 HBA1 SELENOM CHRNA2 TLR10 FXYD7 TESMIN PGD CAT FN1 MMP27 KIF2C PCBP3 IFITM2 TRIM71 NUAK1 ELANE RTN3 CD8B OTOGL CPXM2 CDC42BPA LSMEM1 R3HDM4 ANTXRL NUF2 AMZ1 MS4A4A DCAF12 CCDC141 TRPM6 ARK2C ADAMTS7 ARHGAP24 ZNF540 CSF2RA HAGH OSBP2 LEPROTL1 FUT7 GINS1 KLRB1 SERINC2 SIPA1L2 CDCA2 CXCL6 KIF4A BIRC7 XCL1 IQGAP3 ZFP2 DOK3 GPRASP1 HBB RTP5 COL5A1 BCAM CACNA1E ZNF14 GINS3 CD24 TAMALIN PLD1 CHDH MERTK CDH1 REEP1 CA11 MB21D2 RAB27A ECHDC3 ZNF608 SRPK1 NPAS2 MKI67 LYPD8 H2BC18 MGAM CDK14 DMC1 IGLL5 GLRX SDK2 PDLIM7 VPS37D DERL3 CNN3 DIAPH3 HYCC2 PLXNA4 H2BC12 MND1 ALCAM CXCR2 DLL1 PTPRF IPMK NOS1AP TLR8 LAT2 COL13A1 DAPK2 BCL2L15 LIN7A REPS2 SYT3 KIF24 ATP10A STRADB CCDC68 IGLON5 HSPB9 E2F2 KCNJ14 SVIL NCS1 FBXO9 TP53I11 SSC4D CA1 GAL3ST2 GYPC SLC31A2 MSRB1 B4GALNT3 SLC24A4 C1orf146 PATJ GPSM2 KCNJ2 SCUBE1 ALDH4A1 MAFA SAMD15 SOFU1 TAFA2 PTGFR DYSF CITED4 CYSTM1 RLN3 EPHA2 FCAR FOXA1 LMNB1 SLC6A6 TCF7 H2AC13 TNNC1 CMTM2 RHCE TRIM58 LAMA2 PLA1A TCAF2 ZNF541 TRIB1 A3GALT2 SLC32A1 S1PR1 SIRPD TSPAN16 TSPAN5 C1RL LTBP4 LAPTM4B PIK3IP1 FBN1 TBX21 SCN2B AHSP NAIP C1GALT1C1 CACNA1D PEAR1 HS3ST5 CD247 LCN2 CA3 SGO2 ANO9 PRR16 NLRC4 GATA1 POLQ CBS KIAA0825 GCA SLC5A9 NXNL2 C1orf226 CENPA SNX3 ADAMTSL4 MRPL51 CDS1 ATP23 PRSS23 CD163 ALDH1A3 RNASE2 MMP28 XIRP2 CAPN13 STBD1 PDZD4 DYNLL1 USP2 DRC11L SLC71A2 FABP4 MBOAT7 PIMREG PLB1 P2RY13 TSPAN2 CD8B2 CDHR2 TALDO1 STAT4 SLC25A39 CTSD C14orf132 ANLN OR6K3 TEX2 GCNT4 RDH16 PMP22 GNG10 EGFL7 CTSF METTL9 TMOD1 SLC16A3 ARHGAP8 TMEM252 ALOXE3 RTN2 GLIPR2 GRB10 BEST3 ADM IGSF6 CBLIF MYO7B IDH1 PSD2 CYP4F12 FEZ1 OR6N2 GALNT9 CMBL SLC1A3 SORBS3 SYTL4 EDAR PIP4P2 PTH2R TP53I3 SLC40A1 SERPINB2 CA2 MYCT1 KIF20A TGM2 CKAP2L FBXO32 DHRS3 AQP8 TLR4 DSEL OSBPL1A CEP19 PDZK1IP1 MYBPHL TSPO PLSCR4 REELD1 SDS PASK H1-0 ZFR2 FBLN2 COL17A1 HPN LRRK2 RNF144B NPL APBB1IP NRN1 RAB19 FKBP9 FAM169A H2BC13 WNT10B HTRA1 DLGAP2 ALDH2 FAT4 RRAGD GABRR2 GYS1 LZTS3 PLCH1 RXRA CHST1 CRISPLD2 LOXL3 RASSF2 HSPA12B IL18RAP NCAPG CDHR3 OLAH C21orf58 NINJ2 TTLL7 IGSF22 HK3 ETNK2 PCSK6 TRABD2A TTK INAVA KIF11 S100A12 SLC16A14 INHBB SORCS2 DRC5 H2AC16 HTR1F SNX32 SLC38A5 TMT1B FNDC8 NCF1 GCK CLDN2 DZIP1L STEAP3 MORN3 CALY RAB10 FAM47E KIAA0513 SPTA1 FAH CEBPA SLC22A1 DENND2C RNF182 KEL CSNK1A1L SNCA CYBRD1 ZBTB46 VNN2 KIF1A LTBP3 PYCR1 P4HA2 ZNF683 CIB2 ID3 CATSPERD LYL1 SLC12A3 EGFL8 GDF10 GFOD2 GALNT14 HMMR KRT1 ADIPOR1 CNDP1 ANXA3 GAPT PBX1 NOTCH3 SLC19A1 VNN1 CLDN10 SLC22A17 NES SCARF2 CEBPE PCOLCE2 SIGLEC5 MMP15 LPL TSHR APOL4 GCNT1 PFKFB2 RAD51 NHSL2 GRHL2 TMEM132D AMIGO1 ZDHHC19 RGPD2 RPE MSRB3 CDK1 ADRA2B SLPI CARD11 RSPH1 HLX NTN5 SKA1 LSR CENPE IL18R1 CD6 ASB15 UHRF1 CRACR2B PRKCH DCC CDH6 SLC4A1 CHPT1 XKR5 CCL4 SLC22A4 STOM IRAK3 DEFA1 SHOC1 ZNF215 DBNDD2 HOXA9 WLS AQP1 SELPLG ADAMTSL2 DHRS9 DACH1 ABHD12B H1-3 ZNF331 FOXC1 NR3C2 GSR OVGP1 EMB GZMM CENPW KCNH7 TPBGL EEIG1 PLIN5 HIP1 NECTIN3 PNPLA1 ACTN1 MINDY1 LILRA2 AEBP1 ARG1 OLIG2 XK CUX2 CACNA1I MCU KCNE3 RAB42 PHOSPHO1 PKP2 KLHL25 AMPD1 BEND7 DEPDC1B ROBO3 ACSL1 MZB1 GPR4 ZNF571 TAL1 FKBP1B WHRN PADI4 NR6A1 SH2D4A SOX6 MYB GID4 AURKA GPRC5D KCNG2 SLC4A10 ASF1B ASPM AVPR1A CDCA7L CAMP MMP25 MFSD2B C6orf163 HLA-G ARHGEF17 SIGLEC1 GAMT BEST1 FAM149A OLFM4 OR7C1 KLF5 ITGA9 STX3 CDCA5 TMEM204 ULBP2 ADAMTS10 ITGA7 SIGLEC9 DSC2 PINK1 MS4A3 BRCA1 RNF217 TSPO2 GSN LAMP3 ZFP92 CCL7 EEF1A2 SUCNR1 NELL2 TNS1 ITGA8 DSCC1 TJP3 TMC3 HES4 RASGRP4 COL5A3 DPY19L3 TXNDC5 EBF3 ARVCF HGF CCL4L2 HCK LIN28A NCALD ATG16L2 PCDHGB6 ENAM TPM1 GYPB UCHL1 LRP3
Column: Table_1.xls-Table_S1-Unnamed_1
Caption: Click here for additional data file

Genes (301): STK11 ABCG2 TMC5 TERF2IP PCGF5 FIS1 CFAP77 FRMD4A OR10Z1 TNS1 TAL1 FBXO9 SELENBP1 PKLR SNCA ZNF653 EPB42 FZD5 UBA52 HBD PAGE2B OPTN ST6GALNAC4 EMC3 HPS1 CD160 SPTA1 CCS HEMGN RAP1GAP LOC102723996 ELOF1 MARCHF3 DNAJB2 BAG6 CTNNAL1 CA2 SLC2A1 WNT2B RANBP10 TFR2 SEC14L3 TMOD1 PINK1 TLN2 WBP2 CREB3L1 BCL2L1 TMCC2 SPTB GID4 TMEM86B SLC25A39 TRIM10 YBX1 HBB RNF182 FECH SHARPIN SACK1A KEL ACKR1 NHLRC4 HBA2 YPEL4 STMP1 RPIA PLVAP TGFBR3 CLIC2 ABCB6 MARCHF8 MRC2 NR4A1 RHAG PRDX2 DMTN C9orf78 PBX1 BLVRB MARF1 GYPC RBM38 HBQ1 ANKRD9 TESC ARHGEF37 CDH1 BNIP3L FHL2 SOX6 CA3 GUK1 ALDH5A1 SLC4A1 SNX3 LGALS3 TRIM58 KLF1 ERFE RAD23A SLC1A5 MKRN1 C1orf116 NME4 SIAH2 EIF2AK1 SEC14L4 UBE2O DPCD POLL AQP1 PLCB1 FGD6 OAZ1 EMID1 YBX3 OR2W3 R3HDM4 DNAJC6 NFIX GATA1 MOSPD1 ACHE MT1X SMOX MYL4 PRLR BMP2K SPMIP2 CCNDBP1 CR1L ERMAP HES6 LRRC2 TPGS2 RHD BPGM RGS6 GCAT AK7 HK1 SMIM5 ZER1 IL40 SMIM1 C9orf40 KIF26A ALAS2 SLC25A37 ANK1 TRAK2 NCOA4 LYL1 SLC6A19 ACP5 HDGF TSPO2 SLC22A23 RHCE RELN FOXO4 SORBS1 MBNL3 EPB41 DCAF12 PPP2R5B C9orf153 ACSM3 CMAS UROD KAT2B ARG2 RUNDC3A ASCC2 STRADB GYPE HMBS MFSD2B KLF11 VCF2 DOHH FAM117A XK YIPF6 IFIT1B CLEC11A RILP HBM NATD1 MAF1 RNF14 DPM2 ZMAT2 SMIM24 SH3RF3 FAHD1 CDC34 ADIPOR1 SLC38A5 GDF15 FADS2 KANK2 BAG1 MIMS2 BCAM VWCE SHISA7 FHDC1 VCF1 SLC6A8 IGF2BP2 SLC2A4 SLC14A1 BSG GYPB UBE2H ELOB CNIH3 ATP5F1E EXOC3L2 KCNH2 ESPN FLACC1 RNF187 FAXDC2 SRRD PTMS CMBL RNF123 KLHDC8A SFRP2 PIGC GYPA CNPPD1 TUBB2A TGM2 KRT1 NEDD4L RIOK3 CA1 GMPR TANGO2 MAP2K3 BBOF1 GABARAPL2 RIPOR3 HAGH ATP1B2 PSMF1 DYRK3 XPO7 MICAL2 OSBP2 AHSP CREG1 CHPT1 PLEK2 PRSS57 SGIP1 GLRX5 SLC43A1 ATP6V1D RNF10 ARHGEF12 LRRC75A ABCB5 UBXN6 PAQR9 ART4 TM7SF2 PHOSPHO1 SLC6A9 KLC3 NPRL3 HEPACAM2 UBB OR2T8 CISD2 TSPAN5 RBMS2 HBA1 GFUS ODAD4 GPR146 FBXO7 TFDP1 MPP1 PA2G4 GADD45G TSPAN7 PRDX6 TBC1D22B PDZK1IP1 FKBP8 YPEL3 RAB3IL1 MXI1 CARM1 GSPT1 ITLN1
Column: Table_3.xls-Table_S3-Table_S3_The_differentially_expressed_genes_in_those_severe_critical_COVID-19_with_or_without_risk_of_secondary_infection
Caption: Click here for additional data file

Genes (298): MOSPD1 CISD2 RELN CREB3L1 DPCD CTNNAL1 FGD6 GABARAPL2 TRIM58 SLC6A8 ELOB TGFBR3 STRADB ARHGEF37 EPB42 GLRX5 FHL2 SLC22A23 RIPOR3 DOHH FADS2 GYPA OPTN TERF2IP FBXO7 ABCB6 C1orf116 STK11 VWCE ACP5 SOX6 AQP1 HBB CDC34 TBC1D22B DYRK3 FAXDC2 SORBS1 SHISA7 BCAM RBM38 NEDD4L CCS SLC25A39 PKLR RAD23A XPO7 HEPACAM2 SLC14A1 ERFE ANKRD9 FHDC1 EMC3 ARHGEF12 NME4 MT1X HES6 MAP2K3 ATP5F1E CLEC11A SLC25A37 TMC5 GYPB FLACC1 EXOC3L2 BSG RNF10 SFRP2 POLL TM7SF2 OSBP2 VCF1 YIPF6 CMBL ELOF1 SMIM24 FIS1 AHSP PHOSPHO1 PINK1 VCF2 SLC6A9 KLF1 SLC43A1 HBD TPGS2 SIAH2 TLN2 MARF1 KEL TRAK2 SEC14L3 MICAL2 BPGM FBXO9 DCAF12 HEMGN YPEL3 CA2 TAL1 CARM1 FZD5 OAZ1 KLF11 UBE2H SLC6A19 ATP6V1D PIGC CHPT1 ZNF653 ESPN ASCC2 HMBS OR2W3 NFIX KRT1 RNF187 TFR2 SPTA1 PAQR9 BNIP3L DNAJB2 CLIC2 TMEM86B SGIP1 KAT2B UBB SHARPIN MPP1 LYL1 TMOD1 SMIM5 ACKR1 RHAG CA3 C9orf40 KIF26A RHCE IGF2BP2 MAF1 R3HDM4 ZER1 NCOA4 SELENBP1 RNF14 MXI1 ODAD4 SH3RF3 TESC RAP1GAP IFIT1B BAG1 TMCC2 EPB41 NPRL3 HBA1 ALDH5A1 BCL2L1 GID4 YBX3 RGS6 FAHD1 SPTB PLEK2 HDGF SNCA GPR146 ALAS2 EIF2AK1 ATP1B2 DMTN HK1 ACHE KLHDC8A MIMS2 SLC38A5 CREG1 FECH RHD RBMS2 CA1 GADD45G MKRN1 BMP2K IL40 HPS1 SLC1A5 PLCB1 GUK1 UBXN6 ARG2 MRC2 NR4A1 ERMAP ITLN1 BBOF1 TSPAN7 TNS1 EMID1 GYPE UROD CDH1 SMOX YPEL4 PPP2R5B SMIM1 ABCB5 PRSS57 SLC2A4 CR1L CMAS GSPT1 RUNDC3A PRDX2 SEC14L4 SACK1A GDF15 RILP FOXO4 HAGH GFUS FKBP8 NHLRC4 ZMAT2 NATD1 PBX1 STMP1 MYL4 HBQ1 GCAT TFDP1 HBM BAG6 TSPAN5 RNF182 BLVRB PSMF1 UBE2O OR2T8 KANK2 RIOK3 CD160 C9orf78 PDZK1IP1 KCNH2 LRRC2 TGM2 PRDX6 ACSM3 XK WNT2B GYPC CFAP77 C9orf153 PTMS SNX3 HBA2 RANBP10 ST6GALNAC4 WBP2 LRRC75A ART4 SLC2A1 TUBB2A OR10Z1 MFSD2B DPM2 FAM117A PAGE2B PA2G4 CNIH3 GMPR DNAJC6 SPMIP2 MBNL3 PLVAP SRRD ABCG2 KLC3 RPIA RNF123 SLC4A1 ANK1 FRMD4A TRIM10 PRLR TANGO2 GATA1 UBA52 AK7 LGALS3 PCGF5 ADIPOR1 CCNDBP1 TSPO2 YBX1 RAB3IL1 CNPPD1
Column: Table_3.xls-Table_S3-Unnamed_1
Caption: Click here for additional data file

Paper: PMC8514874
